Paper: PMC11470243
Gene lists read by software from the paper's tables and supplementary files (Rummagene). Names were converted to human gene symbols, whatever the organism studied; row order is not kept.

Column: main.nxml-Table_4-GENE; mmc3.pdf-6-Unnamed_6
Genes (10): PTPRD, SYBU, PTPRG, AARD, MMP14, SGK1, ADAMTS6, EFR3A, OPRM1, CYFIP1

Column: main.nxml-Table_6-Gene
Genes (9): MMP14, EFR3A, ANGPT1, CYFIP1, SLAIN2, SYBU, RNF39, SGK1, PTPRG

Column: mmc1.pdf-0-GENE; mmc3.pdf-12-GENE
Genes (14): FOXA2, PTPRG, SYBU, AARD, ADAMTS6, ANGPT1, CYFIP1, PTPRD, EFR3A, RNF39, MMP14, OPRM1, SLAIN2, SGK1
